Paper: PMC9247291
Gene lists read by software from the paper's tables and supplementary files (Rummagene). Names were converted to human gene symbols, whatever the organism studied; row order is not kept.

Column: Data_Sheet_2.doc-1-Target
Caption: markers SSEA4, OCT4, TRA-1-60 and NANOG (data not shown). Donor information was summarized in **Supplementary Table 1**  Click here for additional data file
Genes (9): SOX1, RHO, MITF, CALB1, PAX6, VSX2, RCVRN, POU4F1, ARL13B
